Gene lists read by software from the paper's tables and supplementary files (Rummagene). Names were converted to human gene symbols, whatever the organism studied; row order is not kept.

Genes (13): ADAM17, FSCN1, HOXA1, IRS1, KLF4, MUC1, NANOG, PAK1, PAK4, ROCK1, SMAD3, SOX2, VEGFA
Column: VB-20-0012.nxml--Target_genes
Caption: OCT4 and impairs the progression of lung cancer development (48). Thus, miR-145 targets genes (**Table 2**)  miR-145 targets in cancer that are present in cardiovascular cell typesOCT4 (POU5F1)SOX2KLF4NANOGc-MYC (MYC)PAI1 (SERPINE1)p70S6K1DDX17 (p72)MUC1SMAD3HOXA1FSCN1JAMA (F11R)N-RASVEGFAPAK1PAK4IRS1N-CADHERINADAM17ROCK1

Paper: PMC7709916
